Paper: PMC9623661
Gene lists read by software from the paper's tables and supplementary files (Rummagene). Names were converted to human gene symbols, whatever the organism studied; row order is not kept.

Column: main.nxml--Gene
Caption: encoding for antioxidant proteins were assessed in monocyte cultures treated with LPS and 1,25(OH)2D3 (**Table 1**)  Effects of 1,25-dihydroxyvitamin D3 on expression of antioxidant genesACTBGAPDHRPS9CYP24A1CYP27B1DEFB7GPX1MT1AMT2ANOS2NFE2L2TRXTXNRD1
Genes (11): ACTB, CYP24A1, CYP27B1, GAPDH, GPX1, MT1A, MT2A, NFE2L2, NOS2, RPS9, TXNRD1
